Paper: PMC11763802
Source: Rummagene, which extracts columns of genes from supplementary tables. Genes are given as human symbols even where the study used another organism, and not in the table's order.

Column: cancers-17-00245.nxml-Table_2-Gene_Symbol
Genes (8): AGL, BRD9, CASP7, CYP11A1, NR2E1, PITRM1, ZNF433, ZNF777

Column: cancers-17-00245.nxml-Table_3-Gene_Symbol
Genes (5): AGL, ARL15, DAXX, FGD5, ZNF429
